Source: Rummagene, which extracts columns of genes from supplementary tables. Genes are given as human symbols even where the study used another organism, and not in the table's order.

Genes (493): BLOC1S5, SSR3, ABCB6, PES1, WNT9A, EIF3H, CBR1, MIP, ATP5F1E, MRPS27, GSAP, OR1D5, MMP17, NUDCD1, SGO1, TRIM36, NUP35, EIF4ENIF1, EPHA3, RASGRF2, GPD1L, LRRN4CL, TMEM67, PLPP1, ZNF765, CPNE8, SLF2, MANF, C2orf76, ISOC2, FLOT1, EFNB3, PFDN4, DHX32, MMP19, FBXO16, RUVBL2, CR1L, CDK5R1, LCE1C, IMMP1L, SENP7, RND1, KIF3C, CCDC25, GRIPAP1, OR2V1, GINS1, GPM6A, SUMF2, IL2RA, FLII, TSPAN16, SNRPD3, E2F5, EREG, GGCX, ZFP57, OR5T1, POLR1E, GGA1, XBP1, GAB2, EML6, NECAB3, ENPP2, ZDHHC20, CFAP126, GMFB, SRRD, DRG2, TRMT5, SATL1, ARHGEF4, RPS27, LRRFIP1, TAF1B, GREB1L, IVL, ERRFI1, C17orf58, IL24, RGS20, PPP4R2, AP1B1, ZNF606, DNAH6, PSMB3, RSBN1L, RAD17, ARG2, UFD1, ZFAT, SDHAF3, ALDH2, FASTKD4, C2orf66, PRKCB, SCT, DHX57, ARFGEF1, MMP3, B3GALT1, FECH, PLA2G1B, ANKRD36B, MIOS, TBPL1, FUT5, L3HYPDH, SACS, SPATA2, DNAJC18, TSPO2, ZNF48, UBQLN4, UGT2B15, FAM161A, RAX2, NIBAN1, C2CD3, TLCD1, VN1R3, SHH, PPARA, RHOBTB1, PRKCH, NFIB, MYF5, PXDN, GPR37L1, TAF11, TEKT3, UTP14A, ZCCHC18, GUCD1, ANAPC1, LY86, GPS2, ZNF528, FABP4, JMJD7-PLA2G4B, KIF26A, GPR27, ABCC3, BIRC7, PCOLCE2, DVL2, AKAP19, DCLRE1A, HTRA2, CPSF3, LCE2C, THAP1, FAM53B, SLC25A13, PPRC1, OR2C3, HNF4G, FRAT1, DNAL4, NLRP14, TLR2, EIF4A1, CGGBP1, LRRC71, TP53I11, TMEM144, NLK, SMC3, ZBTB10, NTAN1, DUSP14, PISD, CHL1, GATA2, RPS7, SOD1, UQCRQ, BZW2, ZNF75A, FSTL1, TOMM7, LGALS1, ZMYND8, CBX6, C18orf21, TBC1D22A, RANGAP1, SMCO4, MMP15, RPS19BP1, SF3A1, KRTAP7-1, PFKFB2, AURKA, WDR3, DGCR6L, DIPK2A, MZT2B, TMEM270, INTS9, NT5C3B, LONRF2, ADI1, GBF1, SUCLG1, SNAP29, DENND2B, KLHL38, RALA, CD68, GYG1, HPGD, TMCC1, SMC6, TIMM9, SIGLEC16, LYG1, SP5, MSANTD1, TFIP11, CHCHD3, CYP3A5, PTTG1IP, RPL23A, XCR1, F8A1, OR2F1, LONRF1, KRTAP13-3, RBM14, BANF1, UGT2B4, CXCL11, CNOT6L, FSHB, NSMCE1, CTSC, CABIN1, UGT2B7, NMU, NRP2, HOXD13, CCNYL1, DAAM1, KIR2DS5, ZSCAN30, CFAP410, ABRACL, EPS15L1, TMPRSS11E, RPS16, RB1CC1, PP2D1, FZD6, HPS5, APC, PRMT2, KRTAP4-7, DNAJC27, REP15, ZNF622, GALNT7, KCTD8, GRK3, NOCT, CHEK2, DDT, COLQ, PRSS50, LRRC43, NAGLU, GNG4, OR2A5, DNAAF5, CLEC4F, WDR55, NPC1L1, CCDC117, PEDS1, GPR183, HSPA13, GIN1, SMG1, SECTM1, CCDC134, HDHD2, TMEM60, ACVR2B, NATD1, GPAA1, GEMIN6, UNC80, DIPK1A, KCNN2, CHUK, RBIS, MRPL40, LCTL, GRM3, CENPH, ADARB1, KIF18A, LGR4, PRKAR2B, APOC1, THRA, GPR15, RCN2, DNAJC14, RMND1, LETM2, ENAH, ASCC2, GRB10, SNRPC, EIPR1, C1QTNF7, NCKAP5, COQ6, LPIN1, EPB41L3, TMEM154, ESCO1, PRKAA2, ZFP3, SF3B6, SUN2, ADSL, MYOT, TMEM256, COX7B, TAX1BP1, MS4A12, BCR, TTC19, SLC15A3, PPP1R10, GYPC, ADAM22, TMEM229B, POLDIP2, IPO4, ITGB1BP1, ARHGEF5, HP, LLGL1, C8orf48, KCNS3, ORAI3, INHA, FCHSD2, SLC12A7, HTR1D, CTNS, UBE2L3, ELMOD2, TSR1, THAP7, IFNA14, RAD51B, INHBE, RPF2, KIR2DL3, SFMBT2, VSIG4, SLC5A3, RLBP1, SH3BP5, TMEM220, TBC1D10A, FBXO9, STEAP4, ZNF583, LYAR, TOGARAM2, TPST1, SMIM20, MRM3, ZNF35, TRMT10A, TXN2, SLC39A6, KRTAP5-7, TNFRSF18, TXNDC9, C18orf32, PRAMEF5, TSLIG3A, JADE1, PHF7, ZNF418, EPN2, ADD3, BKGD, PPID, UQCRH, CYP26C1, MYBBP1A, MUSTN1, CORO2B, TOP6BL, NUDT6, GDF1, PATL1, ARHGAP39, MAD2L1, ZNF138, CTR9, TUBA1B, OSGIN2, KREMEN1, COPS3, RTCB, ZBTB2, SENP3, OR2B6, RNF122, NHLRC2, STRADB, ZBED4, SPDYE2, CARS1, TIMM50, ZFAND1, USP42, PGRMC2, RPA3, SPECC1, ZRANB2, SNX16, VWDE, TACO1, CDK12, FGFBP1, CEBPZ, ADRA2C, BRIX1, HPS4, ZMAT5, EIF3L, MDC1, PDHA2, ZNF140, TOMM22, PKD1, HLA-G, MAMDC2, UBAP2, ATRX, RRP1B, FMNL2, TIMP2, GALNT3, AURKB, SH2D4A, RNF213, SPDYE1, ZNF280A, FKBP14, ARHGAP19, KBTBD2, BEND3, HSD17B6, MTUS1, INTS8, SH3D19, GSPT2, EIF3D, RANBP1, SERPINA5, RPL22L1, ERLIN2, GEN1, VPREB1, GAB1, KLF9, PSIP1, RNF208, CCL28, P2RY8, CCDC69, CDK6, NOLC1, WFDC11, MGME1, CRB1, UCKL1, PLXNB2, SRP72, ANTXR1, FAM81B
Column: bjc2013335x7.xls-Irf1_low_vs_high_p05_only_gene-Gene_Symbol; bjc2013335x8.xls-List_of_597_transcripts-Unnamed_1
Caption: Click here for additional data file

Paper: PMC3708578
